Gene lists read by software from the paper's tables and supplementary files (Rummagene). Names were converted to human gene symbols, whatever the organism studied; row order is not kept.

Genes (27): A1CF, ACACA, ACLY, ACTA2, CCL2, COL1A1, CXCL10, FASN, G6PD, GCK, GPX1, GPX4, GPX6, GPX7, GSTM1, GSTM2, GSTM3, GSTM4, HMOX1, MLXIPL, NQO1, PKLR, SCD, SOD2, SREBF1, TNF, TRIM21
Column: jciinsight-8-164694-s296.xlsx-Sheet1-Suppl_Table_S3_Nucleotide_sequences_of_qPCR_primers_used_in_this_study_Related_to_STAR_Methods
Caption: Supplemental table 3

Paper: PMC10721265
